Source: Rummagene, which extracts columns of genes from supplementary tables. Genes are given as human symbols even where the study used another organism, and not in the table's order.

Genes (17): RPS19, RPS18, RPS17, RPS20, RPS28, FAU, RPS27, RPS21, RPS15, RPS25, RPS24, RPS13, RPS29, RPS16, RPS23, RPS26, HTR1E
Column: biology-15-00219.nxml-Table_2-Station

Paper: PMC12896616
